Gene lists read by software from the paper's tables and supplementary files (Rummagene). Names were converted to human gene symbols, whatever the organism studied; row order is not kept.

Genes (180): CTNNBIP1, DMBT1, STK25, PRKAR2B, FAM13B, BAX, IL2, PANX1, WNT5A, EIF2S2, TBL3, SYT10, GPER1, ACSL1, CXCL11, SYBU, USP20, APPL1, ATP5F1C, SVOP, VIL1, TANK, NKX3-1, GABRB1, EEF1A2, CDKL1, STX18, TSPY8, PARL, DDO, P4HTM, RGS7, PTPRJ, NME4, IL2RA, SIGLEC8, PLPPR5, TLR5, RANGAP1, NR4A2, PHOX2B, APOE, GAN, RND2, STS, HES1, TLR4, PRCP, CYP4F12, DUS3L, SKIC8, PNCK, HSPB8, HMX3, PTAFR, RAPGEF1, KLRK1, RABGGTA, OPRK1, G6PD, PTGS2, LYN, FGF18, TGFA, RAB5A, SLC25A12, AURKC, PSMD9, CAV1, EGR3, SELENOT, PDF, DEF8, RAPGEF3, CASQ2, HADHB, SPTBN5, MBP, RHOA, DUSP19, CCNT2, CHPF2, RBL1, RMDN1, NDN, CD6, SLC25A27, SLC22A1, NISCH, ZDHHC2, LRRC4B, MVB12B, IRAK4, UBE2N, ATXN7L3, H2BC9, DEFB114, SPIN4, SALL1, FUT8, SMAD1, FEZF1, ARHGEF2, ADAM32, IFNW1, SMAD7, SLC18A2, PAQR6, ARR3, MAPK1, NLRP2, RPS6KA1, RBFOX2, PSMD5, NDUFB6, PLXNA1, SRSF6, TREML4, ASCL1, MAP2K5, UTS2, HS3ST2, DCAF13, KDM4A, SDCCAG8, CHRM2, TMC1, TFIP11, GDF2, CCKAR, EIF2B2, IL6, C1QA, STAP1, ROBO2, JUNB, DISP3, RPL7, PTPN5, LGALS1, SUDS3, CDC37, AGK, IKBIP, PLCB4, DNAJA3, CD209, PTK6, TTN, HOXB4, AGTR2, CD300A, APP, ABCC6, KDF1, HNF4A, ECM2, PHOSPHO1, WNT7A, NPR1, SLIRP, HSP90B1, GABBR2, CNOT10, TRIM28, HOOK3, CAPZA3, PIGU, MYH10, DNAH7, MYH6, FNTA, UBAP1, COL2A1, PIP5K1C, TMBIM4, CCDC106, ZNF207, KCTD14, TLR6
Column: pone.0200003.s006.txt--Unnamed_800

Genes (181): EID3, FGFR3, RNF113B, ARPC2, KCNA10, GRIA1, RAD50, PIM2, NPL, MTRF1L, TNFRSF10C, CARMIL2, SOCS7, SASS6, MAP3K5, HSP90B1, PRAMEF12, CXCL12, PGAP1, ATP2B4, TPX2, ADAM21, SULT1B1, ERP29, TBP, MEX3D, USP49, PDILT, ANO2, CLIC1, HSD17B1, IGF2BP1, PTPN22, IRAG2, COL1A1, ANAPC2, CRYAB, VCX, TOM1L1, TCP1, FOXC2, ACTB, NOP58, SEMA7A, OR11H1, GSK3A, LMCD1, NAGS, PDE10A, KIR2DL4, LANCL1, CDH2, GDF2, LDLRAD4, RHOU, MYO1G, WFIKKN2, TOR1A, MECP2, RGS6, FAM76A, PPP1R37, ERCC2, FOXA2, CTSB, POU4F1, LTBR, SOX1, RDH11, NDEL1, MCOLN1, CACNB2, RGN, BAX, SERINC1, TYRO3, POU1F1, ATF3, WNT7B, CCR5, FYN, GATA4, BCAN, FER, MYLK, PIK3CA, IL21R, RAB37, RBM15, FCHO2, PIGL, CAV3, RHOQ, DGKB, CNOT10, ACOD1, PFKP, PIAS3, PRKCD, HESX1, ST3GAL2, DAB2IP, DOK4, S100B, BID, EPHA7, ADGRF4, BAG3, SOX3, SRCIN1, FST, KRT2, TAX1BP1, SRC, PRKN, ANKRD54, SPINK2, ATR, ITGA9, POLD4, PIK3C3, CAMK2A, NDUFB10, PCDH18, SLC34A1, HCAR2, SHMT1, NOTCH4, MCM8, CCL19, OR10H2, MMP14, MPC2, DEPDC5, EIF4A3, EPGN, FRS2, DDRGK1, DRD5, ATG10, DISC1, ACTR3B, LRRC4, PPHLN1, CREB1, MAP3K10, ABR, SSX2IP, SLA2, CD40, CXCL9, PSMD4, ATF5, FERD3L, CREB3L1, ARHGAP22, PTH, DHX33, CCL20, ANXA1, TRAF2, HMGB1, ALMS1, SPTAN1, JAG1, ANKRD27, TCF7, EVL, TUBA1C, TSC22D3, DUSP21, CDK14, RAET1L, CUL3, DENND2C, TAF7L, INPP5J, SUB1, DLG4, B4GALNT2, KCNA3
Column: pone.0200003.s006.txt--Unnamed_801

Genes (179): NOA1, AKT2, CYP26B1, ZNF232, WNT8B, PLA2G5, NBEAL2, NOD1, HHEX, SLC7A9, KCNA2, CFAP418, SIX6, EFEMP1, KHDRBS3, TUBB3, TNFSF10, GIT2, SSX4B, ANAPC1, HIBADH, RIPK3, SUZ12, REG3A, EID1, KIF21A, TMEM132A, DDRGK1, CADPS, SLC14A2, DROSHA, ANTXR1, RSPH9, RBP4, NOS3, TRRAP, GNA14, MYO16, MASP2, GSTP1, BHLHE40, CA4, MRPL35, S100A6, RPS29, IL2, YPEL3, ARHGEF5, PRKACG, SART3, TNFAIP3, HSP90AA1, MPP7, FIG4, C1QTNF1, TBX2, ENO4, PAG1, TNIP2, KCNAB3, COPS5, DIS3L2, ZNF280C, SRI, MBD3, XRCC6, RREB1, ADGRG1, AMT, CAMP, ABCC8, CNOT6, MRPL46, TTC7A, WWC3, PRPF19, OTUD7A, DENND5A, GNPAT, TRIM11, OR8G1, LINGO1, PTPA, KCNN2, UBAC2, CCKBR, IGF2, DNASE2B, BTC, GCAT, EGLN2, CUX2, YES1, PLAC8, NCOA6, RMP64, KDR, ECH1, RNF115, PADI4, RAB7A, CDK2AP1, NFU1, TSPYL1, AUTS2, NR1H3, RAB11B, MYH11, DEFA1, UBE4B, GSPT1, BMAL2, FA2H, DCT, DCN, ADRA2B, TKFC, CORO1C, EPX, GABRQ, RAN, TEK, PPM1L, PRPS1, GNG10, CLIC2, SCGB3A1, SLC31A2, IL11RA, RAF1, AGTRAP, TOX2, UGCG, RTP5, DZIP3, RANBP9, SOS1, STX5, GATA3, HSPA1A, LMAN2L, PSMD7, ATP12A, LPXN, TIGAR, CHD7, MYBBP1A, RDH10, BRCA1, AURKB, KNDC1, TGFB1, FOXJ1, NPTN, CDK9, CHADL, CDC42BPG, KCNN4, ANG, LRRC4C, CX3CR1, ANXA3, OR8U1, PLEKHG3, TSPYL2, RSKR, HELZ2, EFNA2, CXCL1, GLRA3, FANCA, IMPDH2, MPHOSPH8, RGMA, PEAK1, ADGRG7, CCL3, STAT1, SLC33A1
Column: pone.0200003.s006.txt--Unnamed_802

Genes (179): PSEN1, ABCA12, ARTN, PLN, AGTPBP1, NTRK2, UNC5CL, NTPCR, UVRAG, ASPA, CBR4, VSIR, MRAP2, AP2B1, WNT10B, MYO5B, GRIN3B, NEFM, ANTXR1, MIS12, BRCA1, DYNAP, MYH8, RABGEF1, COX8A, RARRES2, FLCN, DALRD3, FLRT3, SMARCD1, ALS2, TRIM33, MAT2A, NDFIP2, AIFM1, CCR2, MTOR, CIB1, PLXNA2, MAP3K11, FOXD3, POFUT3, UTS2R, TWF1, POU2F1, SSR2, TGFB3, ATP4B, PAK1, TRIM62, ARHGEF11, TYMP, SLC30A1, FGB, ENPP1, EDNRB, POMC, RFC1, CAPRIN1, HMGA2, PTCH1, EGR1, PLEK, MEFV, H2BC12, BMP4, SKAP2, SH3YL1, HDAC3, PPFIA2, PHF7, SCIMP, MYL11, PCBD1, SPRY1, RDX, MPC1, COX4I2, AVP, PIGR, METRNL, HINFP, BECN1, PML, CAMK2B, CPEB1, SFRP2, PARP16, MAML1, ITIH1, RASIP1, RALGAPA2, CXCL13, CAMK1, RYR2, RARG, HLA-B, JDP2, TXNDC5, STK25, PLAUR, PGK2, GPC6, DDX21, GRM6, CYP4F11, DYNLL1, NME6, BDKRB1, PPP1R2, LY96, IL4, ANKRD6, LRRC8B, BGN, ARHGAP44, LIG4, SLC11A1, ING2, USP8, CENPQ, S1PR4, HSPB1, DNMT1, CLASP1, SEC23A, MIA3, ADAP2, SLC27A1, LIMD1, SF3B1, OLIG1, IQCF1, BID, STRC, NRG1, TMEM161A, CLASP2, BMP2K, ZNF207, AKT1, SSNA1, PRKAB2, PSMD2, ATP2C2, PMAIP1, CSRNP1, PRKCI, HCFC1, LHPP, DSE, TRAPPC9, MFN1, CCN1, GUCA1B, FAF1, NAP1L1, DPYSL2, ATP2B2, CFAP54, MLLT10, SLC38A9, TAS2R38, TAL2, ITSN2, MAPK3, RPS13, DHRSX, EP300, RAB11FIP1, RAB36, GPRASP3, FOXD4L3, ZNF639, GNA15, TCAP, CALR, CHUK, YKT6
Column: pone.0200003.s006.txt--Unnamed_803

Genes (179): BCL2L11, TRPC3, DLG5, TNS3, EEF2K, SNX1, ZEB2, FGF22, TRIM71, RMDN2, CENPA, SLC35B3, RDX, LRRK2, ARFGAP3, HIF1A, MIF, MAFF, ACE, PKD2, CAT, FOXO1, ABCA1, TRAP1, CLCN4, SENP2, SFTPA1, PSMC2, GRIN1, DIS3L2, BMP6, NPC1, GNG2, MYH4, INSM1, PDGFC, IKBKG, IDI2, KIFC1, GRIN2B, CEP250, PRDX5, DDX39B, POU4F2, ARHGEF17, KCNT2, RPL17, PDPK1, CCDC88A, CCR7, BBS2, HNRNPR, DNTTIP1, SLC27A6, C2CD5, PDGFD, SLC24A3, RICTOR, POU3F2, VPS13B, KCNQ4, L1CAM, SYNE3, VEZT, CDC14B, INPP5K, WFS1, ITGB1BP1, KRIT1, EIF2B5, DLG3, ADAR, DRD3, ERBIN, SREBF2, APBB1, OPRK1, ZNF519, CLEC4C, NSD2, TOP6BL, CDC7, TBCD, UMOD, SCD, PLXND1, TMED9, CUL3, RIOK1, ZEB1, GJA8, BRIX1, C3orf38, IGF2R, ACTR2, TCP1, UNC93B1, IDO1, KIF20B, ASIC2, MAML1, PSMD13, UBE2E1, ADGRF5, RANGRF, ITGA4, EFNA1, ZNRF3, NOTCH4, OR14I1, OR9G9, EPO, TYRO3, ATP8A2, MOS, TJP2, TYROBP, IFT54, S100A8, SLC8A3, MARK1, PABPC1, H1-2, DACT1, CERS4, WNT9B, MED13, BMPR1A, CSRNP3, GABRG1, DDX49, TCIM, MINK1, MAP3K2, BRCA1, NRSN1, RPS20, FGFRL1, CIB1, SLC6A1, ZNF385D, TRIM6, RARG, WNT11, BMP8A, INA, GATA2, CLSPN, KDM6A, TLR4, PSMD12, KLHL18, ARHGAP1, SLC6A8, ADRA2B, SELP, HRAS, RDH11, IL12B, APOD, SMAD3, CDC42, OSBP2, HTRA3, VAMP1, WNT8B, ADRA2A, LYPLA1, FGF8, ING2, PEX10, PLSCR3, AKAP8L, SCN10A, NPAS2, ZBTB1, RTN2, TEX10, PMF1
Column: pone.0200003.s006.txt--Unnamed_804

Genes (180): TNF, PI15, CCNB2, ACSS2, IFT81, GFRA4, HGF, LRRTM1, ATP6V1C2, NECTIN1, ITCH, LIN7A, LDLRAP1, SERPINI2, GSN, NKX2-5, RNF185, ABCA5, LTBR, CRTAM, SPTBN5, ADCY3, LRSAM1, WNT2B, NRG4, CDK6, PCBP2, DNAH9, ST8SIA2, SIAH1, C2CD3, SMYD1, GLUL, RRAGD, FFAR4, PPIG, COQ10B, BUB3, NF1, MAPK8, DUSP1, AGO3, FOXM1, PSPH, DENND5B, BNC1, SSH3, CLRN1, AKAP5, SUZ12, MSN, NDE1, ZDHHC17, KRTAP10-2, C3AR1, SLC30A9, RAB3GAP1, TRIM5, GHRL, DAAM2, RELT, CCL3, CCN5, MAPK7, STOM, KNDC1, TBCC, PFN2, RGN, IFT54, HEY2, ANAPC5, MYO1G, FAF2, FKBP14, SLC1A4, ELL3, MED8, COL10A1, PMAIP1, KIF20B, COA3, NRXN1, CTCFL, AGER, BAD, GLI2, TMEM165, NPFF, P2RY14, SUGP2, PTGER1, VSX1, BBOF1, SNX3, DUSP10, POLR3B, ADAM23, H4C15, DNASE1L2, IRAK4, LTF, IMMP1L, CALHM4, IFT140, KAT6B, TARBP2, PTCH1, ALS2CL, SETX, ACAT1, MMP17, TJP1, CHRNB2, IFNK, XCL1, RAB2B, PAK3, AK2, TNFSF15, CASP3, TRIM49B, OTX1, PRKCQ, CCSER2, ALOX5AP, MIS18A, MZF1, CHRNA1, PAM, GSK3A, ARF1, TUFT1, CYP8B1, SPHK2, OR13F1, YBEY, GPR162, TMEM147, M6PR, ADRB1, VPS29, NPR1, PPP1R7, STX5, IL7R, GCNT2, SLC25A38, LRRC4, MRPS15, DEFB126, PTPRH, H2AB2, KIF26A, TRPS1, OPRM1, CDK5R1, SLC12A3, MTHFS, FGF2, GRIA1, BIN1, FOXF1, PLA2G6, ERCC6, SCN4B, PDE6A, NME1, ESR1, DHRS7, ZP3, HOXD3, CPA4, CFD, GREM1, ELANE, CCNQ, GPR35, ABCA12, MYF5
Column: pone.0200003.s006.txt--Unnamed_805

Genes (177): ADRB2, PTGER4, RAB11FIP2, SERPINB9, ZNF564, BCOR, ZNF345, MMP21, ATP10D, PARD6B, POLR3D, GRINA, CNTN1, AMPD3, ST8SIA4, CSGALNACT2, PTPN11, MRGPRF, NTF3, TOP3A, BIRC5, MMP25, KRT31, RAB41, PAK2, PLET1, IL22, VEGFB, CRHR1, NLRP1, CAT, MGRN1, NOTCH1, EDEM1, SAA1, ABI2, FRS2, CXCR2, ITPKC, SLC7A2, WNK3, RIGI, RDX, ZNF681, LSM3, GP6, AIF1, P2RY2, OR5B2, IL33, ZNF771, ANP32E, CYP11B1, PTPRO, EDNRB, SHTN1, MMP13, NDUFA6, CEP135, ADAM17, ENPP4, CDK12, ARID1A, PCDHB8, PHACTR2, RELL2, DCP2, ANO6, JAK2, SLC5A8, SLC7A10, IL34, ANXA5, ESR1, STX19, MSH6, APOBEC3C, MVB12A, GNG12, SCN9A, LEF1, GLS2, NAMPT, ST3GAL1, MCL1, BMP7, IMPACT, SOCS1, MAPK15, HASPIN, CDC42, ARL2, PLA2G5, C3AR1, LLGL1, SLC39A2, DERL3, SEPHS1, CYP7A1, CAMK2D, GABRE, AKR1C1, UVRAG, DGKD, MIP, PTPN6, ALOX15, LTF, RNF31, STOX1, WNT9A, UBE2V1, ALDOB, STX11, BAZ1B, VMA12, FAM120C, CDX2, PHOX2A, ARPC2, CYP2J2, GRK4, GPS2, HARS1, CD4, TRIM13, LIG4, CNNM4, OR4F29, MFAP2, DNAJC2, NGF, PINK1, TUT4, TNF, UHRF1, RHOXF1, PPM1F, CSNK2A2, AMER1, TIMP2, MTPN, HYAL1, JUNB, DHFR, SEMA3E, ID3, MEI1, APOA1, PLCH2, PIK3IP1, CD79A, UTP20, CDCA3, ANKRD27, YWHAB, CDC42EP4, PLK1, HFE, KIDINS220, SPPL2B, MESP1, RPL13, MVB12B, PRDM5, ERBB4, CPEB1, ADORA1, ARF1, PLPP3, MUTYH, RGN, ATP5IF1, CCDC81, NRTN, NCKAP1L, CXCL12
Column: pone.0200003.s006.txt--Unnamed_806

Genes (176): EPGN, MAPK14, MAP3K2, ZNF418, NR2C2, ZEB2, PFKFB3, SPHK1, CAV1, PAFAH1B3, PPP2R3B, WNT2, SYK, UQCRH, SNRPD1, GPR26, AZU1, EIF2AK1, RNASET2, BAD, NHP2, CPT1A, LGALS1, SNX2, NR0B1, ATP1B3, ENPP3, FLOT1, NLRP5, SRRM1, DLEC1, AVPR2, OR2AP1, TOP2A, SRSF4, AMOT, LARP4, GPIHBP1, NUMB, TARBP2, PAFAH1B1, TIRAP, PIK3CD, WNT9B, FGFR4, CITED1, MAFF, SIPA1L1, ODAM, UBQLN1, SLC25A51, NXF3, SLC39A6, IFT140, ITGA4, ASCL1, CAMK2B, MRM1, ETFB, CRHBP, USP9X, NSFL1C, TNFRSF11A, IFT172, UBE2E1, SOX15, OTC, OR2T3, GNG11, NDC1, STRC, BRD2, TANC1, PHB2, SLC35A3, NCK2, CTLA4, LPAR1, ARL14, ZNF750, RGS4, HAP1, DISC1, ALX1, PKN3, CSF3, MDH1, OR2T1, STAU2, GUCY2D, ERRFI1, ABI2, NSMAF, SLFN11, BACE1, MAPK8IP3, AJAP1, CUBN, TLR10, EHD1, ZFYVE28, CNIH1, KLHL22, CCR3, UPF1, RET, RAB3A, GJA3, SLC2A1, PAH, TDRD7, TMEM39B, E4F1, UPK2, ACVR1, RGS5, CCL2, EMC9, ABCB1, IL3, PDC, CSF1R, YBX3, PF4, IL20, NCKAP1L, LHB, OLIG2, TERF2, AVPR1B, TWF2, GPLD1, LRGUK, ABCG4, FLRT3, GATA1, SMPD3, CSGALNACT1, NTSR1, UBE2L6, PYGO1, GALNS, S100A14, CYP17A1, GSTM3, SLAMF7, CYP2C8, METAP1D, HK3, CLASP2, LRRC19, APOC1, OBP2B, MSH5, ACTB, ANO5, CCR5, PLA2G4C, CCSER2, ZNF660, CARD11, HK2, BCL2L11, MYO16, XKR8, EPHB3, TRIB1, PTER, ROBO4, SLITRK3, CACNB2, RACK1, KSR1, SLC4A3, RAPGEF2, KPNA4
Column: pone.0200003.s006.txt--Unnamed_807

Genes (178): RAB11A, PSMD6, DYNC2LI1, SERINC1, OR51B6, TRPM3, BIRC5, PRPF8, THOC1, WDTC1, JUP, MSX2, PAFAH1B1, MPV17L, ROM1, ADRA2C, H3-3B, SLC10A3, TLR3, CYFIP1, NR2E1, GAPVD1, VDR, ATP2B4, CCL2, HOXA2, HEXA, PICK1, UQCR11, GPR149, DEDD, NOD2, BMERB1, MBD3L5, HUS1B, GDF2, ACSS1, INHBB, YWHAB, IQGAP3, TCF12, RAB6C, ARMC10, BNIP3, FGFR1, PKD2, SOX4, DEPDC5, CAMK2D, AAAS, CTSS, COQ10B, PLCB1, APOD, IGF2, YWHAE, GRIN2B, PTEN, CCNA2, XIAP, ABI2, ROR1, NRG1, ABCA1, VIM, CBLN1, MAPK3, MYLK, APAF1, NLGN1, NUMA1, GZF1, RHO, AKT1, CCN2, TLR6, SCN2A, CREBBP, ALDOC, USP9X, MTHFR, FRY, JMJD6, VPS37A, SYNE3, TCAP, GRIK5, CDKN2D, CHIC2, SPTBN2, ASPM, GDF3, OR5T1, USP17L2, PIK3CA, KCNH1, PKP2, MIP, FLT3LG, PTTG1, CSRNP3, NPRL2, CHRNA7, BMPR2, TSEN2, FZR1, RFC2, TNFSF11, PTAFR, COL1A1, OAS2, LLGL1, AZU1, RALGDS, UFD1, NSFL1C, PSMD8, ECPAS, ST13, LTF, LSG1, KCNQ1, TRMU, NDST4, ADRA1D, MMP10, FGF10, ERBIN, GBA1, IFNA13, TST, TGFBR2, SLC25A6, MLXIPL, SCARB1, MYH3, SPTB, APOBEC3A, ID3, RPS10, RGS14, PLEKHM1, AHSG, ROBO3, TRAF7, SLC12A4, PDX1, TPK1, PGLYRP2, NLRP10, ZCCHC17, ADD2, PIN4, RELN, SEH1L, TWIST1, ATXN7, C2CD4D, UVRAG, COL24A1, ERAP1, TRIM32, WWC1, CASP8, BEST1, CDH1, DVL3, SCN1A, PRKD2, ATP6V0A1, LGALS3, SLC9A6, SAE1, HACL1, PRAMEF10, ABCG2, CNR1, ZNF239
Column: pone.0200003.s006.txt--Unnamed_808

Genes (177): TAC3, P2RX7, OLA1, TMEM192, RYK, MAPK1, STIM2, BRCA1, NOL3, SIK1, MTSS1, SYT3, IMMP2L, ZDHHC7, S100A7, ADCY8, ZRANB2, LAMP1, PTPRM, NOA1, LDB1, PAK4, GUCY1A1, LEF1, HYAL1, KLHL40, VTN, ELAVL1, GHRHR, CCL17, PSD2, WTIP, EPM2AIP1, GRIN2A, CANT1, PSTPIP1, SLC6A3, DIDO1, TRAF4, E2F8, AMIGO2, ELP4, SLC51B, LHX6, TAB2, WHRN, ACAP1, SMARCA5, SPOCK1, VPS13C, KDM3A, OR1K1, ACAN, NRARP, IPO9, PNP, HMGN5, ACTR1A, WNT5A, RNF213, RPS14, CTSL, GZMB, SMARCA4, HLA-DQA1, GRHL1, SHPRH, PEX19, ATRN, HNRNPU, NPLOC4, RARA, PIK3C2A, RPL12, LILRB1, CXCR4, AJUBA, TRIB1, IP6K2, SLC27A1, TIAM1, SENP2, VCAM1, CLSTN1, LRRC4, PDSS1, SPAG8, GADD45GIP1, DNAH12, SIX2, F9, NOD1, ITCH, PRKCE, RELT, PTK6, MFF, RXRB, ARL13B, NQO1, TRIM5, NOP10, IGBP1, TREX1, HTR3B, SIX3, DRD3, SGK2, TNIK, GSN, SESN3, SLC15A4, P2RX4, KIF18A, SPATA22, INTS3, IFNA2, PSMB5, PLSCR4, OAZ3, AGRN, MRPL23, CUL3, EMB, GTF2F1, OR52L1, PTCH2, LZTS1, PCBP2, LRP4, MTMR3, HPSE, RRM2, KCNH1, VPS33B, ABCD3, TCF7, RTP1, GJA1, ZFPM2, STRN4, RAC3, CORO2B, DNAJA3, NPPA, KCNQ3, IGFBP5, MYO18A, FUT7, TXN2, SORCS3, DEFB116, RACK1, DPP8, IKBKG, GLS2, PPP1R13B, RPL30, IFNL3, KCNA1, USP9X, PYROXD1, CMC2, ACER3, ARHGAP24, ZFHX3, ABCG1, PZP, KIAA0232, TGFBR1, HIPK3, SLK, ARRB1, PJA2, NINL, CLDN1, CAPG
Column: pone.0200003.s006.txt--Unnamed_809

Genes (181): ASPA, FZD5, MTMR4, PRDX1, ARRDC3, DUSP15, MAPK1, FGF17, PSMD1, DUS2, PRKCI, GNAI3, SPDYE6, ADD3, GDF10, IPO5, GHRL, IFT140, PLCD1, CEP152, VTA1, SPRY3, SFRP1, STARD9, CDC5L, CANX, NCOA6, PLAA, RNF19A, IL18, ZBTB32, SMARCAL1, AIRE, SH3RF2, CYP4F3, SLC35D1, AARS1, CSF3R, ATP6V0A4, GOPC, TCHH, TREM1, IFNAR1, AQP9, SLC9B2, ADCYAP1, SLC30A6, STC2, HIBCH, ITCH, NDUFA6, CCN1, LOX, NCK2, SLC22A17, PCDHA4, CALCOCO2, PTAFR, CYTH4, EIF2B3, LRRC4, SPECC1L, OGT, SC5D, TRPC4AP, SOX11, RGCC, EIF4E2, TUBB1, GPNMB, SCIMP, CCL2, MYOZ1, OSTC, CAV1, IGFBP3, IL11RA, MAN2C1, TBL1X, PRKCB, SNAP25, USP6, KCNE3, TEX12, NR1D1, SERPINI1, H1-1, NISCH, OR2V1, PADI1, CTNS, SRP68, EYS, PKM, ZBTB17, APOA1, IL17D, TMCO6, ANAPC1, OCA2, BTK, ING3, YAF2, BET1, PLAU, PDGFA, JUN, TAF7, XPR1, POLE, PRKAG2, PAFAH1B2, GPR63, SLC11A2, CKM, NPHP4, ERC1, SMAD2, SNRK, CPLX1, MYH10, COX10, SCGB3A1, CUL7, CREBZF, SLITRK5, ABCA6, BCL2, VCAM1, PITX2, LAP3, HSP90AB1, RANGAP1, ABCA2, NDUFB11, PPP2CB, IFNL3, MGAT4C, SESN2, DLC1, RBM41, NRAP, SGK3, CYP7B1, HAMP, TRPC1, DRD1, NFX1, ABCB4, SMO, FGF1, CREBRF, ANKRD13C, PTPN22, DRD3, PTPN6, IDS, ATP5PF, PTCH2, PPT1, AKT1, ASCL4, PARP1, PHACTR4, PLA2G4E, ASS1, NOX4, ARL6, RPUSD3, FRS2, PCSK9, RXFP4, C8G, RPS17, SIGLEC7, KCNK17, ZFP90, HSD17B12, OR5T1, MSTN, TRAPPC8
Column: pone.0200003.s006.txt--Unnamed_810

Genes (177): ARPC2, ST6GALNAC4, GPR132, ATP2A1, OXT, SNX1, NODAL, CYBA, OR1D4, APCDD1, PDGFC, ZFYVE1, MTR, RFX3, PAK6, NIPSNAP2, ARHGEF7, SLC22A13, PREB, SLC75A1, H4C8, APC2, FGF4, BAD, CD8A, IL17A, ATP1B3, SORBS3, AMBRA1, BMP7, SLC35A2, KIF13B, CTTNBP2, MEFV, RNF10, PLRG1, GPD2, CYP46A1, MAP2K1, AHCY, AGTR1, VMA21, GTSE1, RHCG, TUT1, MDH1B, PRKCA, CDK5RAP3, SREBF1, PROS1, CDK5, CARD8, CLN8, PLBD1, GDF2, AP4M1, BCL2A1, FKBP1A, NKX2-1, UTS2R, ACER2, PELI2, COX4I1, RPS6KA5, DLG4, S100B, CSNK1A1, HYAL3, FRK, DDIT4, MNS1, OR52H1, SERPINF1, PABPC1, FGF10, FXYD2, SEC24D, CENPE, PRC1, PKP2, DPEP1, SYNM, CREBBP, AHCYL1, LRFN5, SNCA, APOA5, ACACA, PTK2B, SLC7A8, GUCA1A, CDC23, ABCG8, MAPK8IP2, PRKCG, PAQR3, CACNA1I, LGR5, MECP2, OGN, IFNB1, PNPT1, ZBTB38, PANX1, HTR2A, SLIT3, EEF1E1, VWF, SLC22A5, RGS11, DDHD2, CC2D1A, OR5H6, B3GALT5, MFAP2, TMEM127, H2BC13, GSK3B, IL3RA, CLCA2, CAPZA1, OSM, RGS4, UBE2E2, CD4, NSD1, ESR1, TNFSF10, FOXC2, RORA, PTH1R, TFAP2A, OR6P1, RNF39, CDC25C, TYMS, SPTLC1, GSK3A, MMP19, HPCA, TDRD9, TBC1D8, ZSCAN20, HELZ2, ATM, PLAU, MESP1, HIBCH, LXN, UNC119, PLSCR4, RELA, KDM1B, ARFRP1, GHRHR, BGN, TRIP4, HIRA, SLC15A2, TBC1D5, INCENP, EGFR, TNFRSF1B, RET, FN1, TIGIT, SF3A1, DHPS, STN1, CCL2, ITGB3BP, CHRNB2, C4BPA, PHRF1, SYNPO2, TBC1D21, EXOC4
Column: pone.0200003.s006.txt--Unnamed_811

Genes (178): TNFSF11, GPR173, RABGGTB, KLC1, CAP2, ZBED1, SIX1, CAV1, FGG, RPS27A, CCL24, OR1D2, PER2, FASTKD1, CCAR1, LRRC15, CUBN, AKAP3, TEC, HMGXB3, DUSP4, SMAD2, SMARCC1, IGF1R, LSS, ADAM8, MAP3K10, ACP5, MNX1, SMPDL3B, DHRS1, EEF1D, PDIA5, POR, PIKFYVE, GBP5, SRPRB, PAXX, P3H3, TMPRSS6, POP7, ENG, ATP2A2, PPM1B, ECT2, EHD1, SERPINC1, ARHGDIB, OMP, OR5H2, FGR, CDK3, IFT54, SUB1, TMEM250, SLC39A10, CHMP2B, ATAD2B, CUL4B, MRPL16, CA9, PDZD8, CUL3, EIF4H, AMT, CRIPTO, ENDOU, CLIP1, CBFB, ENPP4, AP4B1, MAD2L1, STAP1, OR2A4, HDAC7, TRIM16, TBXT, SLC7A8, TTLL7, MTMR2, LRP6, UNC119B, BAG3, TRAPPC9, LRRC8A, PANK2, TXLNA, RETREG1, APLP1, NANOG, CAPZA2, CYBA, DNAH9, MVB12A, NEFL, TGFBR3, LGALS3BP, C4BPB, SBNO2, IL12B, PLA2G2A, CEBPA, RELN, PIGW, RAD50, UBA3, TSC22D3, OSCP1, IPO5, AHR, ZBTB1, GRIK5, RPL3L, EDN1, MCCC2, SHH, LITAF, H4C8, RPL18A, CDC14A, SYDE2, PANK3, OR1E2, SLC6A12, C5, AGO4, ADRB2, SAV1, HTT, LASP1, HM13, RBL1, NKRF, HCN1, LEF1, SALL1, MAPK3, GLIS1, MAGEA1, TNFRSF10A, TBCD, CHRNB3, P4HA1, RAP1B, DHRS4, BAD, NCAM1, BMAL1, TNFRSF8, FBLIM1, FRMPD2, DVL2, KRT84, ESR1, SIRT2, OR2T3, FBXW8, GCNT7, ETV6, CAMK2D, GSK3A, PER1, CACNG3, ABCG5, PIK3R4, SLC20A2, HPRT1, PPARGC1B, CLASP1, ATAD1, LFNG, CSPG4, DEFB123, BBS12, SLC7A10, CAPN10, MALT1, MKRN1
Column: pone.0200003.s006.txt--Unnamed_812

Genes (181): RNF41, EDN1, ADAMTS1, RPS25, ZNF354A, EGR2, MAPK8, XPNPEP3, FZD1, H1-5, PC, BEND3, INPP5D, CAV2, POFUT1, CDKN1C, SRI, QRFP, EP300, SERPINA1, TNFAIP3, KNOP1, EXT1, FOSL1, ANO4, TIRAP, TEK, NRTN, CHGB, GPR37, DNASE1L2, MOSPD1, PPP1R16B, RNF34, SLC9C2, GREM1, PEA15, CFAP221, HMGA2, MYO5A, VPS35, SEMA5A, FXN, TAOK1, SKA3, NME4, ATP7A, INHBA, PTPN22, PNKP, PSMB7, PGAM4, MTRR, CASP1, UTS2R, CYBB, MAP3K20, H3C8, NUP58, ITGB2, MMP14, GRIN1, STX3, GSK3B, TXNL1, CDC73, ATE1, OR52N1, ELP1, HKDC1, GGA3, CHMP1A, B3GNT2, ZMYND11, OR4K15, ADAM9, FOXP3, PDGFB, PDCD6, CCL2, LIPT2, FRMD5, CLASP2, GM2A, VAMP8, OR4K5, PAX8, UTRN, SALL2, EIF1AX, COX7C, MLXIP, PRLH, P2RX4, SEMA3E, PICK1, TNFRSF1A, ODAD3, TBL1X, CCL25, NECTIN3, PRKAA1, BTRC, RELB, FKBP8, CD3G, SELENOS, ZNF703, USP2, KPTN, ZNF331, AMH, SMUG1, GBP6, PFKFB4, FIS1, ANKRD6, PTPRZ1, OCSTAMP, RB1, PSTPIP1, PROX2, CLCN1, NPR2, ANK3, RHOG, MEN1, COCH, FNTB, CCNT2, EDC3, FOLR2, MOS, PPIH, CEBPB, TOP1, CNNM4, MSN, DAB2IP, CACNA1A, HLA-DOB, NDEL1, PLA2G6, PAWR, RAN, CDK9, GALR2, CSNK1E, ZNF385A, CD4, CACNG2, SYK, SORL1, SPRY4, APOE, HOXB4, STX17, YIPF6, CD5L, OR4M1, UNC5A, TLR3, PIBF1, AMPH, RBM8A, THBS1, TREM2, CD80, DRC4, SNCA, FMNL1, RNF122, BASP1, ZFPM1, CA2, CABP1, CTSV, SLC38A9, CCRL2, GRM1, TET2
Column: pone.0200003.s006.txt--Unnamed_813

Genes (178): HOXB9, CDK18, CLTC, IL11, KMT2A, DEFA4, NFATC2, CERK, STAG1, GABRD, RELN, CTCF, ADAM22, CTR9, DDIT4, PPARG, DUSP3, RPE, UBR1, KSR1, UCN, CORO1B, PTPRH, TNFSF12, IFITM1, UBA52, EFNA1, OR4D11, CDK5, MICOS10, EGF, P2RX6, STXBP2, TFAP4, DDX23, PCGF2, CEMIP, CTSV, PSMD7, ADCY2, ARL6IP1, DLL4, LCP1, MYO5A, TOPORS, GTPBP3, DNAH14, SPNS1, ECM2, ADH5, PINX1, PAK1, KDM5D, SERPINB1, ATOH1, SLC5A2, ALOX12B, DEFA6, HMGCR, TRAF6, LAMB1, RB1, GRPR, MCRS1, CFAP126, SPIN2B, BCR, SERPINB7, KIF22, SF1, SMNDC1, HESX1, VNN1, SGK1, USP9X, AGRN, IGF2, AP5M1, VDAC2, CAMK2A, OLFM4, OSBPL8, C8orf44-SGK3, HMX3, GCFC2, KDM4A, H3-3B, TLCD3B, SLC16A12, PKIG, VLDLR, HINT1, LAT2, MYH9, FLT3LG, CXCL11, PXN, ACADS, S1PR3, CDO1, FBXO38, SRR, NUP153, RPS12, RIMS2, NME1, NCF4, SCIMP, ADRB1, MME, COL1A1, CMPK2, NFKBIA, IKBKB, TFDP3, TNFRSF14, CEBPB, CDKN1B, HNRNPAB, EVI2B, OR52A1, PRKACB, CACNG4, TRPV1, KIAA1549L, STARD13, RPLP0, PSTK, MEIS3, CXCL13, NEDD4, PTK6, CINP, PKD2, CASP2, MID1IP1, EXOSC5, NR4A1, USP44, ERBB3, FOXP3, PLK2, ATCAY, AZIN1, YPEL3, LRRK2, CD3E, CEND1, LDHA, NEK6, DPY19L3, ADAM8, SAA1, AR, KDM2B, PDGFRB, ATP7B, DACT1, ECEL1, ARPC1B, S100A12, C2CD3, GDPD5, PROK2, TSC2, PPT1, STX2, NECAP1, PRDM14, SMPD2, FADD, LUM, DLG4, TSPY10, AFMID, OR51G1, MGST1, AMOT
Column: pone.0200003.s006.txt--Unnamed_814

Genes (178): ACOT8, RAB9B, ARF4, TNR, TTK, ROBO1, ENC1, ABCB11, GSK3A, ACAP1, PTPRF, KIF2A, AUH, CCR1, TBCK, CSF1, H2BC18, CHSY1, ASPH, ZFPM1, PLA2G2D, FGF17, OR11H7, VTN, GRIA1, SOX9, PCGF6, CD81, SLC33A1, EDNRA, CDK13, KIRREL3, CUL4B, SLC35D2, PRODH, IFIT1, SCNN1A, TBX2, MBTPS2, ZNF318, INHA, USP17L7, KCNC1, NDE1, OR51B4, DUSP22, XCR1, KCNQ3, CCL21, CELSR1, GP1BA, RACK1, IL7, HTR2B, RPTOR, IFNB1, ISL1, CCT3, MCAT, GTF2F1, CKAP2, CENPM, PSMC1, HLA-DMB, CTSV, CALCOCO1, RPS23, TGFB1I1, FLOT1, YES1, GRHL1, BMP1, PRKAA1, CTNNB1, ALOX5AP, ZNF257, IFNA5, MYO5A, B3GAT3, MAPK7, BBS9, PTTG1IP, SFRP2, ATP8B1, RXFP3, MORF4L1, CHRNA7, ABL1, RDX, LAMTOR2, TRIM71, SLC12A6, CAMK2G, FAAP20, FKBP1A, AKIRIN2, LTC4S, ODF2L, RIPK2, MCFD2, PSMB9, BNIP3, EPHB3, CSNK2A1, REST, RAB40B, GLE1, PLAT, BMP15, CTDSP2, CTSG, RAPH1, ZC3HC1, PIK3AP1, FGB, MTCH2, RPL41, DNAJC27, SNAP23, HTR3B, EPB41L5, GPHN, NTF3, MCM6, MYRF, ZBTB46, MAPK4, TIMP2, PAK2, A4GALT, AGTR2, PPP1R2, OR5C1, TMX1, FASLG, ARHGEF2, SIGMAR1, AACS, AHNAK, ONECUT1, CEP126, ARSL, MYEF2, HSF4, CGRRF1, FOXP3, SULT2B1, BMP2, TMPRSS3, DRGX, MAGI2, DYNC1LI1, TMBIM6, CACNG4, MAPK8IP3, CACNB1, CLOCK, KRT84, OXNAD1, ERBB3, C1QB, RANBP3, PRMT5, IFT81, ROM1, HDAC7, FGFBP2, RAB32, RILP, SEMG2, JUNB, AP1S1, ADD2, BID, MAP2K5, CDK5R1, SGMS1, HLX
Column: pone.0200003.s006.txt--Unnamed_815

Genes (179): GAL, UQCRFS1, LLGL1, HACE1, KCNG3, FXYD1, KCNIP3, CYP2J2, GOLGA2, ABL1, BBC3, SLC38A7, MAGOH, BIRC2, EREG, LHX4, PIGO, CAMK1D, SNX6, CENPP, RIPPLY1, ATG7, IRF6, ARHGAP29, PDHX, DNPH1, AP3S1, CAMK2G, HTR3A, CILK1, YIPF1, SRF, ANP32A, OPN1MW2, STXBP2, ARX, PRC1, KIF21A, WDPCP, ARF1, CASP4, PRKAR1B, MMP12, PRKACG, CBX3, ANGPTL3, MED13, CACTIN, CSF1R, PARK7, MEF2C, XBP1, APCS, P2RX4, FFAR2, SPX, TEX14, CSE1L, PPT1, MEN1, KIDINS220, XCL2, BMPR2, OR5M9, CARD11, MAPK3, NDUFV1, H2BC5, REC8, MSTN, SFRP1, CH25H, PSMD8, OR8A1, ALCAM, FEZF1, GET3, RARB, ITGB8, SLC35D2, IKZF2, PSAP, IL31RA, MRPS24, PIGV, MIF, PHACTR4, H4C15, IDO2, MAP2K1, B3GNT8, TSC1, FGF9, DRG2, ARHGEF10, CHD6, OTP, CSPG5, STN1, CTR9, PTGS1, KCNV1, FLRT3, PEAR1, CPNE6, HSP90AB1, RERE, DERL1, SLC12A4, EPHA4, NME8, KCNK6, SIRT6, ADCY5, KCNA2, NPY, PSMA2, CCDC39, CAMK4, INHBB, CREB3L4, ATM, WDR24, ADRA2A, SIX5, CD3E, ROBO1, NODAL, EDNRA, NKIRAS1, ZNF536, PTCH2, CWC27, KIF1B, CALM2, MAP2K5, ERBB2, GALNT3, TRIM21, GLI3, CRYM, ARSB, WNT4, P2RX3, ABCA8, SH3GLB1, TUBGCP3, RPGRIP1, SCGB2A1, NPTN, WIPF1, AK2, UBB, COL4A3, MAGEL2, LILRB2, ACAP3, OR51B2, FOXD1, TLR7, TLE5, GAPVD1, NLRX1, MAP6D1, RPL9, SGCD, SDR16C5, TRIM6, DCUN1D4, FKBP8, NHERF1, CHI3L1, GSK3B, MAP7, LEF1, GRIN2B, TAS1R2, UBE2D2, HEY2
Column: pone.0200003.s006.txt--Unnamed_816

Genes (179): ITGB1, HDAC3, PRDM14, MEIS1, ACTC1, ACOD1, CFAP54, UBE2B, EREG, DLG3, CAPN14, ATL1, DLG4, MPC1, E2F1, CXCL12, UNC5A, SH3BGRL3, CCNK, ABCA12, STK3, NDUFV1, TRPC1, MEN1, OR52N1, HLA-DQA2, BTK, LHX1, FGF4, NFASC, KMT2E, RYR2, ADCYAP1, SIRT1, DUSP8, DLL3, CD74, AKAP8L, RELA, PRAMEF25, CA5B, ATP2B4, H2AC20, PLA2G7, LDHAL6B, OR5J2, CYTH3, SELENON, PTK7, HJV, LPIN2, TKFC, SUPT6H, INCA1, RAPGEF2, DCN, NME5, WFDC8, PDE4D, DRAM1, CNIH3, IMMT, KLHL8, NIPA2, PPP2R3A, HNRNPA1L2, ANGPTL4, CNR1, CTSV, TESK1, SCN11A, EIF2B1, BBS10, BIN2, TMEM64, FRAT2, AHI1, LRP4, UQCC2, SNF8, S100A14, TRIM15, ERLEC1, SOX4, TP63, PLK4, ZHX2, HYAL1, SETD2, DGUOK, SPTA1, ATG4D, VAMP3, MIOX, TBX19, PRKACB, GDAP1, P2RY1, NFXL1, ASNSD1, CIDEA, DRD2, IL12RB1, HPR, NDUFB11, NKX3-1, ATP5PD, CASP8, AUP1, EXPH5, SDC2, ODF2, TPPP3, MUC1, PRIM2, ITGAX, SRC, UBE2S, RBM10, ASB12, IL19, ADCY6, PSMA6, APLNR, FASTKD5, ANKRD17, BMPR1B, NEURL1, IHH, ZNF567, MMD, BCL6, CNGA3, GABRA3, TPCN2, BMP4, SLC25A30, RECQL5, RACK1, IFT46, MITF, EPHA8, FOXC2, COL18A1, KLHL3, S1PR3, EIF2B4, KRT16, PLAC8, CLSTN2, CHAC1, AP5S1, GFPT1, UCHL1, STMN3, ZDHHC17, USP9X, GYG2, HSP90AB1, SUDS3, NDUFA13, ZNF593, BIN1, PKD2, PRKACA, SLC26A1, LRP5, NDOR1, SEC24B, CD38, DHRS7C, MADD, OTX2, RNASEH2B, PSMD4, ETFDH, FLRT1, DSCAM, TCIM
Column: pone.0200003.s006.txt--Unnamed_817

Genes (181): OR2AE1, DCC, PSMA1, WASHC2C, GNS, SRR, DHFR, CBX1, GORASP1, BAG3, IFI16, SIN3A, OR4F5, H4C11, UGT2B11, HSPA2, RIMBP2, MB, LRRK2, SLC39A11, IFT54, OR2AJ1, MECR, POU5F1, OTX2, CMKLR1, GATA1, ATP5PD, DNM2, UCHL5, AP2B1, ACADVL, EFNB2, PAFAH1B1, EPOP, ATG5, IL18, PARD3, UBR2, NOL3, CPNE5, HERC5, FCRL5, VAX2, TMEM37, YOD1, ITPKB, PHOX2B, TOB2, OPRM1, PSMB10, MTCL1, GSN, ZER1, ICAM1, LAMP1, AP1G1, PSMD8, TLR6, DCP1A, ATP6V1A, MMP26, MAP2K7, TAX1BP3, USF3, TRPV1, PPP1R9B, CD63, CDKL5, PSME4, ATP2B4, BCL11B, CARD14, FHOD3, FES, AHR, RAMP2, UBE3A, CEACAM1, PIP5K1C, MAST3, PHYH, MRPL46, VWF, H2BC15, VRTN, KLRD1, STX2, OR6C74, IL26, FUZ, BAD, ABHD6, DPM1, RBM26, OR5D18, NRG1, TRIM22, STAT6, SYN2, BUB1, LPGAT1, ASH1L, SYVN1, KIF2B, SAXO1, STXBP3, BCL2L11, FBXO32, VDR, CDHR1, PCNT, CIMAP2, MASTL, FCRLB, MMGT1, PANK3, VPS41, URI1, KRT4, UBQLN4, ZNF281, ZFR, DUSP19, ARFRP1, AP1S3, PRDX2, DZANK1, SULT2A1, MCAT, KIRREL3, TRPM2, CXCR3, WIPF1, SGCE, RAC2, SULT1E1, PGAP2, IGFBP4, KCNMB3, TSPO, EEA1, B3GNT8, SPDEF, ITGAV, SCRIB, IRGM, PI4K2A, RNASE7, LSM1, MAPK8, POLR1A, ING5, SOCS5, BTRC, WFDC2, DUOX1, CXCL1, MGMT, S100A12, CNN2, AKT3, ENO1, LHCGR, BBS4, UBE2Z, TOP2A, TERF1, ARTN, SIRT1, GTF2H5, RIPK1, BANF1, TMED1, GPS2, OR51I2, PWP2, GLI3, CCR10, SPAG5, EPHA10
Column: pone.0200003.s006.txt--Unnamed_818

Genes (176): SYNJ2, SYK, GSK3B, TNF, SHPRH, XPO4, TINF2, ENO3, ANXA2, CIART, ZCCHC9, EDAR, EIF4B, AATF, ASIC2, CCL3L3, ACADVL, LAMTOR3, CYTH2, PAK6, VGF, BTK, SCRIB, FGFR4, TRPM4, PTEN, HTR6, INTS13, SLCO6A1, RPS19, NOTCH3, TGFB1, SHROOM4, EPB41L5, HNF4A, MLC1, NLRC4, NLRC5, NOS1, TAPBP, SCN2B, H2AZ1, CAMK1, CROT, UBE2D1, PEA15, TCF7L2, RRAGA, EBP, APOE, SMAD5, TRIM16, WRNIP1, ZC3HAV1, ARPC2, BECN1, DNAH2, PCDH20, ACTC1, OR13C2, ARF1, ATP6V0A2, RPS8, PDE6H, TULP3, BCL10, PANX1, GGT5, NKX6-1, PACRG, TP73, RNF8, NF1, CAMSAP3, PDGFRA, SNAI1, ROGDI, CC2D2A, FICD, MEDAG, MELTF, TRAF7, SFRP1, HSD17B12, WIPI1, BCR, PPP1CC, HTATIP2, ALDH2, ELOVL3, EPO, CDYL, ZFAND6, SOCS7, YY1, TNMD, MTCL1, PELI1, FKBP14, ATP2B4, PRKACA, DENND2D, AKT1, RDH8, FOXR1, PRKCZ, ME3, TICAM2, IKBKB, CEBPB, TRIM13, OR7C2, AVPI1, PIK3CD, OR2A4, MRPS24, RUVBL2, CCSAP, SSC5D, GCC2, SLC9A1, NR1H2, FRYL, GJA5, ATP13A2, MBD2, HMGCS1, CEP63, UBE4A, MYO5A, CYP1B1, EIF4G1, CACNB2, PML, BRAF, AURKB, PRP4K, EDN1, ITGAD, RASA4B, NPPC, PARP1, BCL6, TLX2, AP1G1, SHH, TYMS, GMPR, TPT1, IGLL5, SERPINB5, EDNRA, SLC38A1, PIK3CG, COX6A2, ARRB2, KIR2DL4, KAT5, H4C4, MAPKAPK3, UBE2O, STXBP1, GCSAML, MPRIP, MUL1, PDE4D, HNRNPA0, CFAP263, UBQLN1, AMFR, CSPG5, ITGAV, BNIP1, CD34, RNF17, PAQR3
Column: pone.0200003.s006.txt--Unnamed_819

Genes (174): CD44, CNTN6, NYX, CASP9, GBA2, MLKL, FBXO5, NOS1, NSMF, FGFRL1, ORMDL2, B3GNT2, BUB1B, RPUSD4, COL11A2, SPDYE2B, TOB1, NFYC, IFT54, IGFBP4, KCND1, STX2, SDC2, HOXA2, NUSAP1, IMMP2L, FOXA1, SOCS6, BMP8B, SPDL1, IRAK3, POLR1H, ATP5F1B, SNAI2, USP36, KRAS, HIF1AN, MGST1, MTA3, HOXA9, PSMB7, PSMD5, CALCOCO2, PNPO, CHD6, BRSK1, HELLS, ROCK1, LRIT3, RPL30, PRKCI, PANX1, SMO, EPB41L5, FOXA2, CD163, PHYHIP, MACROH2A1, GMIP, ANXA1, CHMP2A, FANCF, DZIP1, RAMP2, VAMP4, PSMD8, SIRT2, RPS6KA4, LHX3, NFKB1, TRIM67, BECN1, ATP6V0B, PIH1D1, STXBP1, KDM4D, KCND2, CLEC2A, S100A10, OTOF, RAB21, NUP58, FOXL2, CD1B, KDM3A, SIRT1, GBF1, ADARB1, RPL37, PPP1R12A, ZNF454, PDIA2, AJUBA, SLC43A1, OR4K1, NPFF, BATF3, SURF1, MIGA1, PEMT, MMP24, MNX1, SMARCA5, OR10A4, SOX2, TBC1D10C, LPCAT4, DNMT1, MFF, TIMP2, MTDH, PTGES2, OCRL, UBE2J1, FOXF1, CYP19A1, CTNNA2, OR13D1, CXXC5, UBE2V2, CKMT2, PDPK1, KIF5B, ACIN1, GPR68, CHN1, ATL1, BTG2, SHROOM2, MNDA, KCNA2, CHRM2, KITLG, GPX5, CHRNB4, CGNL1, CNGB1, CCNO, TGFB1, ICAM1, BRAT1, MAP2K1, TTR, AP1S1, WRN, EIF5B, MAP6D1, MAP4K1, MMS19, PIK3R4, CRHBP, TRIM28, IFNK, GRID2, PRKCD, KLHL25, TRAF3, ADIPOR1, FGFR1, PCDHA9, ONECUT1, FOXO3, CALCRL, HAUS8, PLEK, LY96, IL1B, ITGAL, MTG1, TSSK4, KRCC1, SYK, KCNAB2, SOCS2
Column: pone.0200003.s006.txt--Unnamed_820

Paper: PMC6049916 (part 124 of 145)
